Paper: PMC9570345
Source: Rummagene, which extracts columns of genes from supplementary tables. Genes are given as human symbols even where the study used another organism, and not in the table's order.

Column: ijms-23-11856.nxml--Gene_Name
Caption: this study to investigate the mRNA levels of the targeted genes are listed in **Table 1**  Primers used in this studyBRCA1BRCA2p53HER1HER2cMycBCL2MCL1CCND1WNT3AMAPK1MAPK3DAPK1Casp8Casp9Β-Actin
Genes (11): MCL1, EGFR, WNT3A, ERBB2, CCND1, BRCA2, BCL2, MAPK3, DAPK1, BRCA1, MAPK1
